Gene lists read by software from the paper's tables and supplementary files (Rummagene). Names were converted to human gene symbols, whatever the organism studied; row order is not kept.

Genes (8): ANGPTL3, APOB, APOC3, HMGCR, LDLR, LPL, NPC1L1, PPARA
Column: 12967_2024_Article_5359.nxml-Table_2-Selected

Genes (9): ANGPTL3, APOB, APOC3, HMGCR, LDLR, LPL, NPC1L1, PCSK9, PPARA
Column: 12967_2024_Article_5359.nxml-Table_3-Targets

Paper: PMC11223406
